Paper: PMC12743541
Gene lists read by software from the paper's tables and supplementary files (Rummagene). Names were converted to human gene symbols, whatever the organism studied; row order is not kept.

Column: main.nxml-Table_3-Pile
Genes (8): C12orf57 C2 C3 C4A C5 C6 C7 C9
